Paper: PMC4844684
Source: Rummagene, which extracts columns of genes from supplementary tables. Genes are given as human symbols even where the study used another organism, and not in the table's order.

Column: ncomms11334-s9.xlsx-S8_codon_and_degeneracy-Unnamed_8
Caption: Supplementary Data 8Codons and encoded amino acids together with the degeneracy per codon position. The column "114" indicates that the first and the second codon positions are nonsynonymous (ns) sites, while the third codon position is a fourfold-synonymous (4s) site, etc
Genes (8): FBN2, ATM, ITGA2B, CGA, AGA, PCYT1A, GCA, TBX1
